Source: Rummagene, which extracts columns of genes from supplementary tables. Genes are given as human symbols even where the study used another organism, and not in the table's order.

Genes (13): CYP17A1, HSD3B1, SRD5A1, UGT2B15, FKBP5, UGT2B17, CD101, NR5A1, CYB5A, AKR1C3, AR, TMPRSS2, HSD17B3
Column: v1.xml-Table_1-Gene_Transcript

Paper: PMC6320302
